Paper: PMC11733535
Gene lists read by software from the paper's tables and supplementary files (Rummagene). Names were converted to human gene symbols, whatever the organism studied; row order is not kept.

Column: can-24-0886.nxml-Table_1-Drug
Genes (6): BACH1, FLI1, FOXM1, RELA, CASC3, CYLD
